Paper: PMC11006533
Gene lists read by software from the paper's tables and supplementary files (Rummagene). Names were converted to human gene symbols, whatever the organism studied; row order is not kept.

Column: CNR2-7-e1978.nxml-TABLE_1-OS_genes
Genes (9): ACOX1, ANXA5, CRHR1, HP, MMP1, MTR, REN, SCN4A, SMAD3
